Paper: PMC3324922
Source: Rummagene, which extracts columns of genes from supplementary tables. Genes are given as human symbols even where the study used another organism, and not in the table's order.

Column: 214714.f1.xlsx-PD_1423_P01_FC1_5_ID_TTEST-Symbol; 214714.f1.xlsx-PD_1423_P01_FC1_5_ID_TTEST-Symbol_1; 214714.f1.xlsx-PD_1423_P01_FC1_5_ID_TTEST-Symbol_2; 214714.f1.xlsx-PD_1423_P01_FC1_5_ID_TTEST-Symbol_3
Caption: Supplementary Material 1: List of genes significantly (P < 0.001) dysregulated and of a fold change above 1.5 (Rosetta error model) with gene description, ontology, chip information and raw data on each gene.Supplemental Material 2: Full list of genes from our dataset that were also significantly dysregulated in another microarray study  Click here for additional data file
Genes (1321): ABCA10 ABCA2 ABCC5 ABCD1 ABCG2 ABHD17B ABTB1 ABTB2 ABTB3 ACHE ACOT7 ACSL6 ACTC1 ACTN2 ACTN4 ADAM15 ADAM23 ADAP2 ADARB2 ADAT3 ADCY4 ADGRA2 ADGRF5 ADH1A ADNP ADORA3 AFAP1L1 AFAP1L2 AFF2 AFF3 AFMID AGAP4 AGTR1 AKAP12 AKAP14 AKAP6 AKAP9 AKR7L AKT2 ALDH16A1 ALDH1A1 AMH AMIGO1 AMMECR1 ANAPC16 ANK1 ANK2 ANKDD1A ANKRD10 ANKRD50 ANKS1A ANKZF1 ANLN ANPEP ANXA2R AOAH AOPEP AP1G2 APBA3 APOL3 APOOL AQP11 AR ARAP3 ARC ARHGAP17 ARHGAP22 ARHGAP27 ARHGAP33 ARHGAP45 ARHGAP9 ARHGDIB ARHGEF1 ARHGEF2 ARK2C ARL17A ARL4A ARL6IP4 ARMH4 ARRDC2 ARSA ART3 ASPH ASPRV1 ASTN1 ATG16L2 ATG7 ATM ATOH8 ATP13A1 ATP2B2 ATP2B3 ATP5MC3 ATP5MJ ATP6V1C1 ATP8A2 ATP9A ATRX ATXN7L2 AVL9 AVP AXIN1 AZGP1 B3GALNT1 B3GAT1 B4GALNT1 B4GALT6 BACH2 BAG4 BAIAP2L2 BASP1 BBS4 BCAS4 BCL2L12 BCL6B BCLAF3 BEND4 BEND5 BEND6 BEST1 BEX1 BFSP1 BGN BHLHE40 BIN3 BNC2 BNIPL BOK BRICD5 BRPF3 BRWD1 BSCL2 BSN BTG2 BTNL9 C18orf54 C1orf162 C21orf91 C3orf62 CA2 CA5A CACNA1E CACNA1G CACNA2D2 CACNA2D3 CACNB2 CACNB4 CACNG2 CAD CADM3 CADPS CADPS2 CALHM2 CALML4 CALY CAMK2B CAMK2D CAMKV CAP2 CAPN15 CAPN3 CARD10 CARD6 CARD9 CAV1 CAVIN3 CAVIN4 CBLN1 CBS CBX2 CCDC136 CCDC142 CCDC148 CCM2L CCN2 CD22 CD33 CD37 CD6 CDA CDC20 CDC42BPA CDC42EP1 CDC42EP2 CDCA8 CDH10 CDH12 CDH8 CDK10 CDK14 CDK18 CDK2AP2 CDK3 CDK5R2 CDK5RAP3 CDKL3 CDKN1C CDKN2D CDR2L CDS1 CEBPA CEL CELF3 CELSR2 CEMIP2 CENATAC CEND1 CENPE CEP126 CEP170 CEP170B CEP192 CEP290 CEP85 CEP85L CERS2 CERS4 CERS6 CFAP206 CFAP263 CFAP36 CFD CGN CHCHD6 CHD5 CHFR CHKA CHN1 CHRNA10 CHST1 CHST12 CHSY3 CHTF18 CIB2 CIDEB CILK1 CISD1 CLASRP CLCN5 CLDN1 CLDN11 CLDN15 CLDN5 CLDN9 CLEC14A CLEC5A CLIP1 CLK2 CLN8 CLSTN2 CLTC CLVS2 CLYBL CMKLR1 CMTM7 CMTM8 CNGB1 CNIH3 CNKSR3 CNN2 CNNM1 CNNM3 CNP CNST CNTN2 CNTN6 CNTNAP4 CNTNAP5 COL11A1 COL16A1 COL18A1 COL4A5 COL6A2 COL7A1 COL9A3 COLGALT1 COLGALT2 COMTD1 COPS8 CORO2A COX4I2 COXFA4L2 CPA2 CPA4 CPAMD8 CPEB2 CPEB3 CPLANE2 CPLX2 CPNE2 CPT1B CRAMP1 CREG2 CRMP1 CRY2 CRYGD CRYGS CRYZL1 CSAG1 CSDC2 CSF1 CSF1R CSF2RA CSMD1 CSMD2 CSNK2A1 CSRNP3 CTBP2 CTDSP2 CTNNA2 CTRL CTXN1 CUTA CUX2 CXXC1 CYFIP2 CYP27A1 CYP2S1 CYTH1 CYTIP DAAM1 DAPL1 DBR1 DCDC2 DCT DDAH1 DDC DDX39A DDX6 DENND1B DENR DFFB DGKB DGKD DGKI DHCR24 DHDDS DHX34 DHX36 DIDO1 DIO2 DISP2 DLAT DLC1 DLD DLK1 DLL1 DLL3 DMD DMRT2 DMTN DMWD DNAAF4 DNAH17 DNAJB14 DNAJC30 DNASE1L2 DNHD1 DNM2 DNMT1 DNTTIP2 DOCK10 DOCK2 DOCK6 DOCK9 DOHH DOK6 DPCD DPEP2 DRD2 DSCAML1 DSTN DTX2 DUSP5 DVL2 DYNLT3 DYNLT5 DZIP1 E2F4 EAF2 EBF3 ECE2 EEIG2 EEPD1 EFHD1 EFNB3 EIF1AD EIF5A2 ELAVL2 ELF1 ELMO3 ELMOD1 ELOVL1 ELOVL4 EMILIN2 EN1 ENG ENPP1 ENPP5 ENPP6 ENTR1 EPC1 EPHA5 ERBB3 ERBB4 ERC2 ESAM EVA1B EXOC1 F12 FABP7 FAM124A FAM184A FAM234A FAM234B FAM241A FAM241B FAM43B FAM53A FAM53B FANCC FBXL16 FBXL2 FBXL6 FBXO11 FBXO32 FBXW11 FCHO1 FGD3 FGD5 FGF12 FGF13 FGR FHL1 FHOD1 FKBP3 FLI1 FLNB FLNC FMO3 FMO5 FNDC5 FNTB FOS FOSB FOXA1 FOXA2 FOXC1 FOXD1 FOXF2 FOXP2 FOXS1 FPR3 FRAT1 FRMD5 FRMD8 FRMPD1 FRMPD4 FRRS1L FSD1L FXYD5 FXYD7 FZD3 FZD9 GABBR2 GABRA2 GABRA3 GABRA4 GABRB1 GABRB3 GABRG2 GADD45A GADD45B GAL3ST1 GAL3ST4 GALNT6 GALNT9 GAP43 GAPT GARIN1B GARIN5A GARRE1 GAS1 GATA2 GATM GBE1 GBP4 GCC2 GDPD3 GDPD5 GGA1 GGCT GGT7 GGTLC1 GIMAP1 GIMAP4 GIMAP5 GIMAP6 GIMAP7 GIMAP8 GJC2 GLI4 GLTP GNAL GNB5 GNG3 GNG8 GPC5 GPER1 GPIHBP1 GPM6A GPR161 GPR26 GPR3 GPR34 GPR61 GPR62 GPR68 GPRASP2 GPSM3 GRIA1 GRIN1 GRIN3A GRN GSDMB GSDMD GSG1L GSK3B GSN GTF2A1 GUCA1A GUCA1B GUCY1B1 GUF1 GUSB H2AC6 H2BC11 H2BC12L H6PD HAGHL HAPLN2 HARS1 HAUS3 HBQ1 HELZ2 HERPUD1 HES6 HEXD HHEX HIGD1B HIP1 HM13 HMGCLL1 HMGCS1 HOOK1 HOXB2 HOXD1 HPCA HPCAL4 HPN HS6ST2 HSD17B1 HSD17B3 HSD3B7 HSP90AA1 HSPA12B HSPA2 HSPA4L HTR2A HYAL2 ICAM2 ID3 IDUA IFNGR1 IFRD2 IFT54 IGSF11 IKBIP IKBKB IL17RA IL1RAP IL27RA IL3RA INF2 INKA1 INPP5A INSM1 INSM2 IP6K3 ISYNA1 ITGA10 ITGA2 ITGA5 ITPR1 ITPR3 ITSN1 JADE2 JADE3 JAKMIP3 JHY JPH4 JUN JUP KANK3 KAT2A KATNAL2 KCNB1 KCNB2 KCND3 KCNIP1 KCNJ2 KCNJ6 KCNK12 KCNMA1 KCNN3 KCTD9 KEL KGD4 KHDRBS2 KIAA0319 KIAA1549L KIF13B KIF19 KIF3A KL KLF13 KLF15 KLF2 KLHL1 KLHL13 KLHL15 KLHL7 KLK3 KLK6 KMT5C KNDC1 KRT19 KRT222 KRT24 LAMA5 LAMP2 LAS1L LATS2 LCLAT1 LCN15 LDLRAP1 LEF1 LEMD2 LGALS9 LHPP LHX6 LIG1 LILRA2 LIMS2 LIN28B LIN7A LINGO2 LIPE LLGL1 LMBR1 LMO3 LMTK2 LONRF2 LPAR5 LPL LRCH3 LRCH4 LRFN2 LRFN5 LRIG3 LRP2 LRRC1 LRRC49 LRRC7 LRRC8C LRRIQ1 LRRN3 LRRTM2 LSM11 LSS LTB4R LUZP2 LY6G5C LYL1 LYLDT1 LYPD1 MAF MAGED2 MAGI1 MAGI3 MAN2B1 MAP2 MAP3K11 MAP3K3 MAP3K9 MAP6D1 MAPRE3 MARCHF4 MARVELD2 MBD6 MCC MCF2 MCM5 MCM7 MDH1 ME1 METTL17 METTL25B MEX3D MFGE8 MFNG MGAT4C MIA MIA2 MICAL1 MID1IP1 MKKS MKX MLF1 MLKL MLLT6 MN1 MNS1 MOG MORN2 MORN4 MPP7 MPPED2 MRAP MRGPRF MRPL43 MS4A7 MSANTD2 MST1 MSX1 MT1H MTG1 MTMR11 MUSTN1 MUTYH MVB12B MXD4 MYG1 MYH3 MYLK MYO18A MYO1C MYO1D MYO1E MYO1F MYO5A MYO9B MYOF MYOZ3 MYRF NAALADL1 NACC2 NADK NAP1L5 NAPB NASP NBR1 NCAM1 NCAN NCAPG NCEH1 NCF1 NDE1 NDUFA5 NDUFAF4 NEFM NES NEXMIF NFASC NHERF2 NIPSNAP1 NIPSNAP3B NKIRAS1 NKX2-2 NKX6-2 NLGN1 NME5 NOCT NOL4 NOS1AP NOS3 NOTCH1 NOTCH4 NPAS4 NPC1 NPFF NPM2 NPNT NPTX2 NPY5R NQO2 NR4A2 NREP NRG4 NRIP3 NRROS NRXN1 NRXN3 NSF NSG2 NTN4 NTSR1 NUCB2 NUDCD1 NUDT10 NUDT11 NUDT17 NUMA1 NUMBL NXF1 OAF OCRL OGDHL OLFM3 OLIG2 OPA1 OPCML OR7A5 ORAI1 OSBPL6 OSBPL7 OSCAR OSGIN1 OSM OTOS OTULINL P2RX4 P2RX7 P2RY13 P3H2 P4HTM PACS2 PAGR1 PAIP1 PAK3 PALD1 PAM PAN2 PAPPA PAQR4 PARP10 PARP12 PARVG PBX1 PCDH7 PCID2 PDE7A PDGFRB PDIA4 PDZRN4 PEDS1-UBE2V1 PFDN4 PFKM PGBD2 PGM5 PHACTR4 PHAF1 PHF19 PHLDB1 PIANP PIAS2 PIAS4 PID1 PIDD1 PIEZO1 PIEZO2 PIGG PIGM PIGZ PILRA PILRB PIM2 PIP5K1B PITX3 PKD1 PKIB PKN3 PLA2G4B PLAA PLAC9 PLCB1 PLCD4 PLCG2 PLCH1 PLCL1 PLD3 PLEKHA5 PLEKHG3 PLEKHG4 PLEKHH1 PLIN3 PLOD3 PLPP1 PLPP2 PLPPR4 PLXNB3 PLXND1 PMCH PML PNMA3 PNPLA7 POGK POGZ POLD1 POLE POLG2 PPARGC1A PPFIA2 PPIG PPM1B PPM1E PPM1J PPP2R2B PPP4R4 PPTC7 PRAM1 PREX1 PRKCH PRMT8 PROM2 PRP4K PRRG4 PRRT3 PRUNE2 PSEN1 PSEN2 PSKH1 PSME1 PSPH PSRC1 PTCHD1 PTGDR2 PTGER4 PTGS2 PTH1R PTPN21 PTPN4 PTPRB PTPRO PVR PWP2 PXK PYROXD2 QRICH2 QSOX2 QTRT1 RAB14 RAB32 RAB3A RAB6B RAB9B RAD54L RALGPS2 RAMP3 RANBP9 RAPGEF3 RAPGEF4 RASGEF1A RASGRF1 RASGRP2 RBCK1 RBFOX2 RBKS RBM33 RBM4B RCC1 RCSD1 RDH12 REEP1 REEP2 REEP4 RELA RELN REP15 RESP18 RFFL RFLNB RFX1 RFX4 RGCC RGS10 RGS11 RGS16 RGS17 RGS22 RGS6 RGS7 RGS7BP RHBDF1 RHBDF2 RHOG RIMBP2 RIMS2 RIMS3 RMDN1 RND1 RND3 RNF128 RNF130 RNF144A RNF150 RNF168 RNFT2 RNPEPL1 ROBO2 ROBO4 RPH3A RPL36 RPS6KB2 RTKN RTL9 RTN2 RTN4R RTP4 RUNDC3A RUNDC3B RUNX3 SAG SAMD1 SATB2 SCAMP5 SCARF2 SCLT1 SCN2A SCN3A SCN9A SCNN1D SDC1 SDC2 SDCCAG8 SDSL SEC31B SEC62 SELENOP SEMA3B SEMA3E SEMA4D SEMA6D SEPTIN3 SERGEF SETDB1 SFT2D3 SFTPC SFTPD SFXN1 SGF29 SGIP1 SGK1 SGK3 SH2B3 SH2D3C SH2D6 SHANK2 SHISA2 SHROOM1 SIPA1 SIRT2 SIRT7 SLC15A3 SLC16A5 SLC16A6 SLC18A2 SLC1A4 SLC24A3 SLC25A22 SLC25A25 SLC25A29 SLC25A34 SLC26A6 SLC29A3 SLC2A13 SLC2A3 SLC2A6 SLC30A4 SLC31A2 SLC35D2 SLC35D3 SLC35D4 SLC35E2B SLC35F1 SLC35G2 SLC41A2 SLC45A3 SLC4A3 SLC52A3 SLC5A11 SLC66A3 SLC6A12 SLC6A3 SLC6A9 SLC75A1 SLC7A4 SLC7A7 SLC7A8 SLC7A9 SLC8A2 SLC8A3 SLCO2A1 SLCO2B1 SLCO3A1 SLIT2 SLITRK4 SLITRK5 SMAD6 SMN1 SMPX SMTN SMYD3 SNAP91 SNCAIP SNCG SNRNP70 SNX10 SNX16 SNX25 SORT1 SOWAHA SOX10 SOX12 SOX13 SOX17 SOX18 SOX6 SPA17 SPAG16 SPAG5 SPATA33 SPSB3 SPTBN2 SPTBN5 SPTLC2 SRPK3 SRRM2 SRRM4 SRRT SRSF12 SSH3 ST3GAL1 ST3GAL4 ST6GALNAC1 ST6GALNAC5 STARD4 STARD8 STAT2 STAU2 SUB1 SULT1A3 SULT4A1 SUN2 SUSD3 SUSD4 SV2A SWSAP1 SYAP1 SYK SYNGR1 SYNJ1 SYNJ2 SYT1 SYT13 SYT17 SYT3 SYT4 TACC3 TAF13 TAF1C TAF1L TAFA3 TAFA4 TAGLN2 TAL1 TBC1D10C TBC1D19 TBC1D2 TBC1D9 TBX3 TCEAL5 TCEAL6 TCF3 TCIRG1 TEAD2 TEAD4 TEP1 TEPSIN TERF1 TESK2 TEX9 TFAP2E TFDP2 TFEB TFF3 TGFB1I1 TGM2 TH THBD THBS1 THY1 TIE1 TIMELESS TINAGL1 TJAP1 TLE4 TMC6 TMEM100 TMEM106A TMEM109 TMEM119 TMEM139 TMEM165 TMEM171 TMEM204 TMEM242 TMEM243 TMEM50B TMEM52B TMEM63A TMEM79 TMEM98 TNFRSF10D TNFRSF14 TNFRSF25 TNFSF10 TNN TNNC2 TOM1L1 TOP3B TOP6BL TP53I13 TPBG TPRN TRABD TRAF3IP3 TRAM2 TRIM36 TRIM38 TRIM5 TRIM56 TROAP TRPM6 TRPV2 TRPV6 TSEN54 TSPAN13 TSPOAP1 TTC39C TTR TTYH2 TUB TUBA4A TUBB3 TUBB6 TUBGCP6 TYK2 UAP1L1 UBA7 UBASH3B UBE2J1 UBE2N UBE2V2 UCP3 UGT8 UHMK1 UHRF1 UNC13D UNC5B UNC93B1 UQCRB USP21 USP36 VASH1 VAV2 VAV3 VGLL3 VIPR1 VPS13A VRK1 VWA1 VWA8 WDR17 WDR20 WDR59 WDR97 WNT3 XK XKR4 YAF2 YWHAE ZBTB16 ZBTB46 ZC2HC1A ZDHHC11 ZDHHC12 ZDHHC14 ZDHHC21 ZIC2 ZKSCAN7 ZKSCAN8 ZNF202 ZNF274 ZNF366 ZNF385D ZNF397 ZNF488 ZNF500 ZNF524 ZNF526 ZNF565 ZNF572 ZNF574 ZNF655 ZNF692 ZNF708 ZNF91 ZSCAN16 ZSWIM8 ZXDC

Column: 214714.f1.xlsx-PD_1423_P01_FC1_5_ID_TTEST-SymbolOld
Genes (1286): ABCA10 ABCA2 ABCC5 ABCD1 ABCG2 ABHD17B ABTB1 ABTB2 ABTB3 ACHE ACOT7 ACSL6 ACTC1 ACTN2 ACTN4 ADAM15 ADAM23 ADAP2 ADARB2 ADCY4 ADGRA2 ADGRF5 ADH1A ADNP ADORA3 AFAP1L2 AFF2 AFF3 AFMID AGAP4 AGTR1 AKAP12 AKAP14 AKAP6 AKAP9 AKR7L AKT2 ALDH16A1 ALDH1A1 AMH AMIGO1 AMMECR1 ANAPC16 ANK1 ANK2 ANKDD1A ANKRD10 ANKRD50 ANKS1A ANKZF1 ANLN ANPEP AOAH AOPEP AP1G2 APBA3 APOL3 APOOL AQP11 AR ARAP3 ARC ARHGAP17 ARHGAP22 ARHGAP27 ARHGAP33 ARHGAP45 ARHGAP9 ARHGDIB ARHGEF1 ARHGEF2 ARK2C ARL17A ARL4A ARL6IP4 ARMH4 ARRDC2 ARSA ART3 ASPH ASTN1 ATG16L2 ATG7 ATM ATOH8 ATP13A1 ATP2B2 ATP2B3 ATP5MC3 ATP5MJ ATP6V1C1 ATP8A2 ATP9A ATRX ATXN7L2 AVL9 AVP AXIN1 AZGP1 B3GALNT1 B3GAT1 B4GALNT1 B4GALT6 BACH2 BAG4 BAIAP2L2 BASP1 BBS4 BCAS4 BCL2L12 BCL6B BCLAF3 BEND4 BEND5 BEND6 BEST1 BEX1 BFSP1 BGN BHLHE40 BIN3 BNC2 BNIPL BOK BRPF3 BRWD1 BSCL2 BSN BTG2 BTNL9 C18orf54 C1orf162 C21orf91 C3orf62 CA2 CA5A CACNA1E CACNA1G CACNA2D2 CACNA2D3 CACNB2 CACNB4 CACNG2 CAD CADM3 CADPS CADPS2 CALHM2 CALML4 CALY CAMK2B CAMK2D CAMKV CAP2 CAPN15 CAPN3 CARD10 CARD6 CARD9 CAV1 CAVIN3 CBLN1 CBS CBX2 CCDC136 CCM2L CCN2 CD22 CD33 CD37 CD6 CDA CDC20 CDC42BPA CDC42EP1 CDC42EP2 CDCA8 CDH10 CDH12 CDH8 CDK10 CDK14 CDK18 CDK2AP2 CDK3 CDK5R2 CDK5RAP3 CDKL3 CDKN1C CDKN2D CDR2L CDS1 CEBPA CEL CELF3 CELSR2 CEMIP2 CENATAC CEND1 CENPE CEP126 CEP170 CEP170B CEP192 CEP290 CEP85 CEP85L CERS2 CERS4 CERS6 CFAP206 CFAP263 CFD CGN CHCHD6 CHD5 CHFR CHKA CHN1 CHRNA10 CHST1 CHST12 CHTF18 CIB2 CIDEB CILK1 CISD1 CLASRP CLCN5 CLDN1 CLDN11 CLDN15 CLDN5 CLDN9 CLEC14A CLEC5A CLIP1 CLK2 CLN8 CLSTN2 CLTC CLVS2 CLYBL CMKLR1 CMTM7 CMTM8 CNGB1 CNIH3 CNKSR3 CNN2 CNNM1 CNNM3 CNP CNST CNTN2 CNTN6 CNTNAP4 CNTNAP5 COL11A1 COL16A1 COL18A1 COL4A5 COL6A2 COL7A1 COL9A3 COLGALT1 COLGALT2 COMTD1 COPS8 CORO2A COX4I2 CPA2 CPA4 CPAMD8 CPEB2 CPEB3 CPLANE2 CPLX2 CPNE2 CPT1B CRAMP1 CREG2 CRMP1 CRY2 CRYGD CRYGS CRYZL1 CSAG1 CSDC2 CSF1 CSF1R CSF2RA CSMD1 CSMD2 CSNK2A1 CSRNP3 CTBP2 CTDSP2 CTNNA2 CTRL CTXN1 CUTA CUX2 CXXC1 CYFIP2 CYP27A1 CYP2S1 CYTH1 CYTIP DAAM1 DBR1 DCDC2 DCT DDAH1 DDC DDX39A DDX6 DENND1B DENR DFFB DGKB DGKD DGKI DHCR24 DHDDS DHX34 DHX36 DIDO1 DIO2 DISP2 DLAT DLC1 DLD DLK1 DLL1 DLL3 DMD DMRT2 DMTN DMWD DNAAF4 DNAH17 DNAJB14 DNAJC30 DNASE1L2 DNHD1 DNM2 DNMT1 DNTTIP2 DOCK10 DOCK2 DOCK6 DOCK9 DOHH DOK6 DPCD DPEP2 DRD2 DSCAML1 DSTN DTX2 DUSP5 DVL2 DYNLT3 DYNLT5 DZIP1 E2F4 EAF2 EBF3 ECE2 EEIG2 EFHD1 EFNB3 EIF5A2 ELAVL2 ELF1 ELMO3 ELMOD1 ELOVL1 ELOVL4 EMILIN2 EN1 ENG ENPP1 ENPP5 ENPP6 ENTR1 EPC1 EPHA5 ERBB3 ERBB4 ERC2 ESAM EVA1B EXOC1 F12 FABP7 FAM184A FAM234A FAM234B FAM241B FAM43B FAM53A FAM53B FANCC FBXL16 FBXL2 FBXL6 FBXO11 FBXO32 FBXW11 FCHO1 FGD3 FGD5 FGF12 FGF13 FGR FHL1 FHOD1 FKBP3 FLI1 FLNB FLNC FMO3 FMO5 FNDC5 FNTB FOS FOSB FOXA1 FOXA2 FOXC1 FOXD1 FOXF2 FOXP2 FOXS1 FPR3 FRAT1 FRMD5 FRMD8 FRMPD1 FRMPD4 FRRS1L FSD1L FXYD5 FXYD7 FZD3 FZD9 GABBR2 GABRA2 GABRA3 GABRA4 GABRB1 GABRB3 GABRG2 GADD45A GADD45B GAL3ST1 GAL3ST4 GALNT6 GALNT9 GAP43 GARIN1B GARRE1 GAS1 GATA2 GATM GBE1 GBP4 GCC2 GDPD3 GDPD5 GGA1 GGCT GGT7 GGTLC1 GIMAP1 GIMAP4 GIMAP5 GIMAP6 GIMAP7 GIMAP8 GJC2 GLI4 GLTP GNAL GNB5 GNG3 GNG8 GPC5 GPER1 GPM6A GPR161 GPR26 GPR3 GPR34 GPR61 GPR62 GPR68 GPRASP2 GPSM3 GRIA1 GRIN1 GRIN3A GRN GSDMB GSDMD GSK3B GSN GTF2A1 GUCA1A GUCA1B GUCY1B1 GUF1 GUSB H2AC6 H2BC11 H2BC12L H6PD HAGHL HAPLN2 HARS1 HAUS3 HBQ1 HELZ2 HERPUD1 HES6 HEXD HHEX HIGD1B HIP1 HM13 HMGCLL1 HMGCS1 HOOK1 HOXB2 HOXD1 HPCA HPCAL4 HPN HS6ST2 HSD17B1 HSD17B3 HSD3B7 HSP90AA1 HSPA12B HSPA2 HSPA4L HTR2A HYAL2 ICAM2 ID3 IDUA IFNGR1 IFRD2 IFT54 IGSF11 IKBIP IKBKB IL17RA IL1RAP IL27RA IL3RA INF2 INKA1 INPP5A INSM1 INSM2 IP6K3 ISYNA1 ITGA10 ITGA2 ITGA5 ITPR1 ITPR3 ITSN1 JADE2 JADE3 JAKMIP3 JPH4 JPT2 JUN JUP KANK3 KAT2A KATNAL2 KCNB1 KCNB2 KCND3 KCNIP1 KCNJ2 KCNJ6 KCNK12 KCNMA1 KCNN3 KCTD9 KEL KGD4 KHDRBS2 KIAA0319 KIF13B KIF19 KIF3A KL KLF13 KLF15 KLF2 KLHL1 KLHL13 KLHL15 KLHL7 KLK3 KLK6 KMT5C KNDC1 KRT19 KRT222 KRT24 LAMA5 LAMP2 LAS1L LATS2 LCLAT1 LCN15 LDLRAP1 LEF1 LEMD2 LGALS9 LHPP LHX6 LIG1 LILRA2 LIMS2 LIN28B LIN7A LINGO2 LIPE LLGL1 LMBR1 LMO3 LMTK2 LONRF2 LPAR5 LPL LRCH3 LRCH4 LRFN2 LRFN5 LRIG3 LRP2 LRRC1 LRRC49 LRRC7 LRRC8C LRRIQ1 LRRN3 LRRTM2 LSM11 LSS LTB4R LUZP2 LY6G5C LYL1 LYLDT1 LYPD1 MAF MAGED2 MAGI1 MAGI3 MAN2B1 MAP2 MAP3K11 MAP3K3 MAP3K9 MAP6D1 MAPRE3 MARCHF4 MARVELD2 MBD6 MCC MCF2 MCM5 MCM7 MDH1 ME1 METTL25B MEX3D MFGE8 MFNG MGAT4C MIA MIA2 MICAL1 MID1IP1 MKKS MKX MLF1 MLKL MLLT6 MN1 MNS1 MOG MORN2 MORN4 MPP7 MPPED2 MRAP MRGPRF MRPL43 MS4A7 MST1 MSX1 MT1H MTG1 MTMR11 MUSTN1 MUTYH MVB12B MXD4 MYG1 MYH3 MYLK MYO18A MYO1C MYO1D MYO1E MYO1F MYO5A MYO9B MYOF MYOZ3 MYRF NAALADL1 NACC2 NADK NAP1L5 NAPB NASP NBR1 NCAM1 NCAN NCEH1 NCF1 NDE1 NDUFA5 NDUFAF4 NEFM NES NEXMIF NFASC NHERF2 NIPSNAP1 NIPSNAP3B NKIRAS1 NKX2-2 NKX6-2 NLGN1 NME5 NOCT NOL4 NOS1AP NOS3 NOTCH1 NOTCH4 NPAS4 NPC1 NPFF NPM2 NPNT NPTX2 NPY5R NQO2 NR4A2 NREP NRG4 NRIP3 NRROS NRXN1 NRXN3 NSF NSG2 NTN4 NTSR1 NUCB2 NUDCD1 NUDT10 NUDT11 NUDT17 NUMA1 NUMBL NXF1 OAF OCRL OGDHL OLFM3 OLIG2 OPA1 OPCML OR7A5 OSBPL6 OSBPL7 OSCAR OSGIN1 OSM OTOS OTULINL P2RX4 P2RX7 P2RY13 P3H2 P4HTM PACS2 PAGR1 PAIP1 PAK3 PALD1 PAM PAN2 PAPPA PAQR4 PARP10 PARP12 PARVG PBX1 PCDH7 PDE7A PDGFRB PDIA4 PDZRN4 PFDN4 PFKM PGBD2 PGM5 PHACTR4 PHF19 PHLDB1 PIANP PIAS2 PIAS4 PIDD1 PIEZO1 PIEZO2 PIGG PIGM PIGZ PILRA PILRB PIM2 PIP5K1B PITX3 PKD1 PKIB PKN3 PLA2G4B PLAA PLAC9 PLCB1 PLCD4 PLCG2 PLCH1 PLCL1 PLD3 PLEKHA5 PLEKHG3 PLEKHG4 PLEKHH1 PLIN3 PLOD3 PLPP1 PLPP2 PLPPR4 PLXNB3 PLXND1 PMCH PML PNMA3 PNPLA7 POGK POGZ POLD1 POLE POLG2 PPARGC1A PPFIA2 PPIG PPM1B PPM1E PPM1J PPP2R2B PPP4R4 PPTC7 PRAM1 PREX1 PRKCH PRMT8 PROM2 PRP4K PRRG4 PRRT3 PRUNE2 PSEN1 PSEN2 PSKH1 PSME1 PSPH PSRC1 PTCHD1 PTGDR2 PTGER4 PTGS2 PTH1R PTPN21 PTPN4 PTPRB PTPRO PVR PWP2 PXK PYROXD2 QRICH2 QSOX2 QTRT1 RAB14 RAB32 RAB3A RAB6B RAB9B RAD54L RALGPS2 RAMP3 RANBP9 RAPGEF3 RAPGEF4 RASGEF1A RASGRF1 RASGRP2 RBCK1 RBFOX2 RBKS RBM33 RBM4B RCC1 RCSD1 RDH12 REEP1 REEP2 REEP4 RELA RELN REP15 RESP18 RFFL RFLNB RFX1 RFX4 RGCC RGS10 RGS11 RGS16 RGS17 RGS22 RGS6 RGS7 RGS7BP RHBDF1 RHBDF2 RHOG RIMBP2 RIMS2 RIMS3 RMDN1 RND1 RND3 RNF128 RNF130 RNF144A RNF150 RNF168 RNFT2 RNPEPL1 ROBO2 ROBO4 RPH3A RPL36 RPS6KB2 RTKN RTL9 RTN2 RTN4R RTP4 RUNDC3A RUNDC3B RUNX3 SAG SAMD1 SATB2 SCAMP5 SCARF2 SCN2A SCN3A SCN9A SCNN1D SDC1 SDC2 SDCCAG8 SDSL SEC31B SEC62 SELENOP SEMA3B SEMA3E SEMA4D SEMA6D SEPTIN3 SERGEF SETDB1 SFT2D3 SFTPC SFTPD SFXN1 SGIP1 SGK1 SGK3 SH2B3 SH2D3C SHANK2 SHISA2 SHROOM1 SIPA1 SIRT2 SIRT7 SLC15A3 SLC16A5 SLC16A6 SLC18A2 SLC1A4 SLC24A3 SLC25A22 SLC25A25 SLC25A29 SLC25A34 SLC26A6 SLC29A3 SLC2A13 SLC2A3 SLC2A6 SLC30A4 SLC31A2 SLC35D2 SLC35D3 SLC35D4 SLC35E2B SLC35F1 SLC35G2 SLC41A2 SLC45A3 SLC4A3 SLC52A3 SLC5A11 SLC66A3 SLC6A12 SLC6A3 SLC6A9 SLC75A1 SLC7A4 SLC7A7 SLC7A8 SLC7A9 SLC8A2 SLC8A3 SLCO2A1 SLCO2B1 SLCO3A1 SLIT2 SLITRK4 SLITRK5 SMAD6 SMN1 SMPX SMTN SMYD3 SNAP91 SNCAIP SNCG SNRNP70 SNX10 SNX16 SNX25 SORT1 SOWAHA SOX10 SOX12 SOX13 SOX17 SOX18 SOX6 SPA17 SPAG16 SPAG5 SPATA33 SPSB3 SPTBN2 SPTBN5 SPTLC2 SRPK3 SRRM2 SRRM4 SRRT SRSF12 SSH3 ST3GAL1 ST3GAL4 ST6GALNAC1 ST6GALNAC5 STARD4 STARD8 STAT2 STAU2 SUB1 SULT1A3 SULT4A1 SUN2 SUSD3 SUSD4 SV2A SYAP1 SYK SYNGR1 SYNJ1 SYNJ2 SYT1 SYT13 SYT17 SYT3 SYT4 TACC3 TAF13 TAF1C TAF1L TAFA3 TAFA4 TAGLN2 TAL1 TBC1D10C TBC1D19 TBC1D2 TBC1D9 TBX3 TCEAL5 TCEAL6 TCF3 TCIRG1 TEAD2 TEAD4 TEP1 TEPSIN TERF1 TESK2 TEX9 TFAP2E TFDP2 TFEB TFF3 TGFB1I1 TGM2 TH THBD THBS1 THY1 TIE1 TIMELESS TINAGL1 TJAP1 TLE4 TMC6 TMEM100 TMEM106A TMEM109 TMEM119 TMEM165 TMEM171 TMEM204 TMEM242 TMEM243 TMEM50B TMEM52B TMEM63A TMEM79 TMEM98 TNFRSF10D TNFRSF14 TNFRSF25 TNFSF10 TNN TNNC2 TOM1L1 TOP3B TP53I13 TPBG TPRN TRABD TRAF3IP3 TRAM2 TRIM36 TRIM38 TRIM5 TRIM56 TROAP TRPM6 TRPV2 TRPV6 TSEN54 TSPAN13 TSPOAP1 TTC39C TTR TTYH2 TUB TUBA4A TUBB3 TUBB6 TUBGCP6 TYK2 UAP1L1 UBA7 UBASH3B UBE2J1 UBE2N UBE2V2 UCP3 UGT8 UHMK1 UHRF1 UNC13D UNC5B UNC93B1 UQCRB USP21 USP36 VASH1 VAV2 VAV3 VGLL3 VIPR1 VPS13A VRK1 VWA1 VWA8 WDR17 WDR20 WDR59 WDR97 WNT3 XK XKR4 YAF2 YWHAE ZBTB16 ZBTB46 ZC2HC1A ZDHHC11 ZDHHC12 ZDHHC14 ZDHHC21 ZIC2 ZKSCAN7 ZKSCAN8 ZNF202 ZNF274 ZNF366 ZNF385D ZNF397 ZNF488 ZNF500 ZNF524 ZNF526 ZNF565 ZNF572 ZNF574 ZNF655 ZNF692 ZNF708 ZNF91 ZSCAN16 ZSWIM8 ZXDC

Column: 214714.f2.xlsx-COMP_00_5-Dup-Symbol
Caption: Click here for additional data file
Genes (536): ABCA2 ABCC5 ABCD1 ABTB1 ABTB3 ACHE ACOT7 ACSL6 ACTC1 ACTN2 ACTN4 ADAM15 ADAM23 ADAP2 ADARB2 ADCY4 ADH1A ADNP AFF2 AFF3 AGTR1 AKAP12 AKAP6 AKAP9 AKT2 ALDH1A1 AMIGO1 AMMECR1 ANAPC16 ANK1 ANK2 ANKDD1A ANKRD10 ANKRD50 ANKS1A ANKZF1 ANLN AOAH AP1G2 APBA3 APOOL AQP11 AR ARAP3 ARHGAP17 ARHGAP22 ARHGAP9 ARHGDIB ARHGEF2 ARL17A ARL4A ARL6IP4 ARRDC2 ARSA ASPH ASTN1 ATG16L2 ATG7 ATM ATOH8 ATP13A1 ATP2B2 ATP2B3 ATP5MC3 ATP5MJ ATP6V1C1 ATP8A2 ATP9A ATRX ATXN7L2 AVL9 AXIN1 AZGP1 B3GALNT1 B3GAT1 B4GALT6 BACH2 BAG4 BASP1 BBS4 BCAS4 BCL6B BEND5 BEX1 BFSP1 BGN BIN3 BNC2 BNIPL BOK BRPF3 BRWD1 BSCL2 BSN BTG2 BTNL9 C21orf91 CA2 CACNA1G CACNA2D2 CACNA2D3 CACNB2 CAD CADPS CADPS2 CAP2 CAPN15 CAPN3 CARD9 CAV1 CAVIN3 CBLN1 CBS CCDC136 CCDC142 CCDC148 CD22 CD6 CDA CDH10 CDH8 CDK10 CDK14 CDK18 CDK2AP2 CDK5R2 CDK5RAP3 CDKN1C CDR2L CDS1 CELSR2 CEND1 CEP170B CERS6 CHN1 CLASRP CLDN15 CLK2 CLSTN2 CLYBL CMKLR1 CNIH3 CNTN6 CNTNAP4 COL18A1 COLGALT1 COPS8 CPA2 CPT1B CRMP1 CRY2 CRYGD CRYZL1 CSF1 CSF1R CSF2RA CSNK2A1 CSRNP3 CTNNA2 CUX2 CXXC1 CYFIP2 CYP27A1 DDAH1 DDC DENR DGKD DHCR24 DIDO1 DISP2 DLC1 DLD DLK1 DMWD DNASE1L2 DOCK10 DOCK6 DPEP2 DRD2 DUSP5 DYNLT3 ECE2 EIF5A2 ELAVL2 ELF1 ELOVL4 EN1 EPC1 EPHA5 ERBB3 ERBB4 ERC2 F12 FABP7 FAM241A FAM43B FAM53B FBXO11 FCHO1 FGF12 FGF13 FGR FLNB FLNC FMO5 FOXA1 FOXA2 FOXF2 FXYD5 GABBR2 GABRA4 GABRB1 GABRB3 GAL3ST1 GALNT6 GAP43 GBE1 GDPD3 GIMAP5 GJC2 GNAL GNB5 GNG3 GPC5 GPM6A GPR161 GPR3 GPR61 GRIA1 GRIN1 GRN GSDMB GSG1L GUCA1A GUCY1B1 GUSB H6PD HAPLN2 HMGCS1 HSPA2 HSPA4L HTR2A ICAM2 IFT54 IKBKB IL27RA INF2 INSM1 INSM2 ISYNA1 ITGA10 ITPR1 ITPR3 ITSN1 JADE3 JUN JUP KAT2A KCND3 KCNJ6 KCTD9 KIAA0319 KIF3A KLF2 KLHL13 KLHL7 KLK6 LAMA5 LEF1 LHPP LHX6 LIPE LMO3 LRCH3 LRCH4 LRP2 LRRC1 LRRC49 LRRN3 LSS MAGED2 MAGI1 MAP2 MAP3K11 MAP3K3 MAP3K9 MAPRE3 MCC MCF2 MCM7 MDH1 ME1 MEX3D MGAT4C MICAL1 MID1IP1 MPPED2 MTMR11 MUTYH MVB12B MXD4 MYLK MYO1C MYO5A MYO9B MYRF NACC2 NCAN NCAPG NCEH1 NDE1 NDUFA5 NEFM NES NFASC NIPSNAP1 NME5 NOS3 NOTCH1 NPTX2 NQO2 NR4A2 NREP NRIP3 NRXN1 NRXN3 NSF NSG2 NTSR1 NUDT11 NUMA1 NXF1 OCRL OGDHL OPA1 OPCML OR7A5 OTOS P2RX7 P3H2 PACS2 PAGR1 PAIP1 PAM PAN2 PAQR4 PBX1 PDE7A PDGFRB PDIA4 PFDN4 PFKM PHACTR4 PHLDB1 PIAS2 PID1 PIDD1 PIEZO1 PIEZO2 PILRB PIP5K1B PKD1 PLA2G4B PLAA PLCB1 PLCH1 PLEKHH1 PLOD3 PLPPR4 PLXNB3 PLXND1 PML POGZ PPARGC1A PPM1E PPP2R2B PRP4K PSEN2 PSPH PTGDR2 PTH1R PTPN4 PTPRB PTPRO PVR PXK RAB14 RAB3A RAB6B RANBP9 RASGRP2 RBCK1 RBFOX2 RBKS REEP1 RELA RELN RGCC RGS11 RGS16 RGS17 RGS6 RGS7 RIMBP2 RIMS2 RIMS3 RND1 RNF128 RNF130 RNF144A RNFT2 RPL36 RTN2 RUNDC3B RUNX3 SCARF2 SDC1 SDC2 SEC62 SELENOP SEMA3B SEMA3E SEMA4D SERGEF SETDB1 SFTPC SFTPD SFXN1 SGK3 SHANK2 SIRT2 SIRT7 SLC18A2 SLC1A4 SLC24A3 SLC25A22 SLC30A4 SLC31A2 SLC35G2 SLC45A3 SLC6A12 SLC6A3 SLC7A7 SLC7A9 SLCO3A1 SLITRK5 SMN1 SMPX SMTN SMYD3 SNAP91 SNCA SNCAIP SNX10 SNX25 SOWAHA SOX10 SOX13 SOX6 SPA17 SPSB3 SPTBN5 SPTLC2 SRPK3 SRRM2 SRRT SSH3 STAT2 STAU2 SUB1 SULT1A3 SULT4A1 SUN2 SV2A SYNGR1 SYNJ1 SYT1 TAF1C TAL1 TBC1D9 TBX3 TCF3 TCIRG1 TEAD2 TEX9 TFDP2 TFEB TGFB1I1 TGM2 TH THY1 TJAP1 TMC6 TMEM100 TMEM109 TMEM243 TNFRSF14 TNFSF10 TOP3B TPBG TRABD TRAM2 TRIM36 TRPV2 TSPAN13 TSPOAP1 TUBA4A TUBB6 TYK2 UAP1L1 UBA7 UBASH3B UBE2N UBE2V2 UGT8 UQCRB USP21 VASH1 VAV3 VIPR1 VPS13A VRK1 VWA1 XK ZBTB16 ZBTB46 ZDHHC14 ZKSCAN8 ZNF202 ZNF385D ZNF500 ZNF655 ZNF692 ZNF91 ZSWIM8 ZXDC

Column: PD2012-214714.nxml--Name
Caption: one other microarray study. Twelve genes consistently reappeared to be significantly dysregulated across studies (**Table 4**)  Twelve most consistent deregulated genes across microarray studiesALDH1A1AGTR1ANK1ATP8A2CBLN1ACHEACOT7ACSL6ANKZF1AP1G2APBA3BEX1
Genes (32): ACTN4 ASTN1 CALY CBLN1 CCN2 CLDN11 CSF1R DNAH17 DOCK10 ELF1 GABRB1 GADD45B GATA2 GJC2 HMGCS1 IFNGR1 JUP NOS3 NOTCH1 NPTX2 P2RX7 PHLDB1 PLEKHA5 PML SEPTIN3 SGK1 SNCA STAT2 TH TJAP1 TNFRSF14 ZBTB16

Column: PD2012-214714.nxml--Symbol
Genes (12): ACHE ACOT7 ACSL6 AGTR1 ALDH1A1 ANK1 ANKZF1 AP1G2 APBA3 ATP8A2 BEX1 CBLN1
